Source: Rummagene, which extracts columns of genes from supplementary tables. Genes are given as human symbols even where the study used another organism, and not in the table's order.

Genes (20): STAT1, EP300, CREBBP, MAPK14, AKT1, MAPK1, PIK3CA, SRC, STAT3, RELA, TP53, PIK3R1, HSP90AA1, TNF, ESR1, EGFR, JUN, MAPK3, CTNNB1, LCK
Column: main.nxml-Table_1-Gene_Name

Paper: PMC11382312
